Paper: PMC5033644
Source: Rummagene, which extracts columns of genes from supplementary tables. Genes are given as human symbols even where the study used another organism, and not in the table's order.

Column: v1.xml-Table_1-TF
Genes (7): REST E2F1 TAF7 GTF2F1 E2F4 JUND IRF3
